Paper: PMC11569127
Gene lists read by software from the paper's tables and supplementary files (Rummagene). Names were converted to human gene symbols, whatever the organism studied; row order is not kept.

Column: 41467_2024_54103_MOESM4_ESM.xlsx-Figure_5b-Unnamed_3
Genes (18): AGTR1, TACR1, MTNR1B, OPRM1, LPAR1, ADRB1, OPRK1, P2RY1, C5, CCR5, OXR1, FFAR1, CCR2, ADRB2, CNR2, RHO, CNR1, NTSR1
